Source: Rummagene, which extracts columns of genes from supplementary tables. Genes are given as human symbols even where the study used another organism, and not in the table's order.

Genes (103): PPP1R10 C1QL4 ZNF615 NTRK3 MMAB FAM162A WAPL ZFYVE27 TCP11X2 GOSR1 ZNF587 DRC3 C15orf40 TBC1D30 EVC2 EIF2B5 CNTLN NOVA2 NDP NCAPD2 PLLP RAP1A ZBTB7C IRX1 GABRG3 UNC93A HARS1 POLR3E FRAS1 PIP5K1C POU3F3 PDP2 MAP3K2 ZNF813 LYL1 LMO2 RHOB ABCA2 VTA1 TNRC6C PSEN1 ST7L ABCC9 RNF217 NUP93 CEND1 ZNF554 ARHGAP8 TPM3 TMPRSS11D LPGAT1 CDK5R1 SETD1B ARCN1 MICU1 NT5C2 HAUS8 ZHX3 HEATR1 KIAA0930 ZNF333 MTFR2 CDON CNPY1 P2RY8 EIF4G3 OGT IKBKB WDR33 CNTNAP5 IGF2BP2 TBCC MGAT5 UBE2J2 ONECUT2 CDH8 ATP8A2 ALCAM EML6 MBP FLNB CDC42BPA TMEM164 GALNT12 ZNF525 PHKG2 BRD3OS KIF13B UTP6 USP15 NMT1 SLC49A3 EMILIN2 ITSN1 RAP1B STK16 SNAI2 RAB15 NUBP2 ANGEL2 TMEM117 ASPA NCKAP1L
Column: mmc1.docx-0-Gene_Name

Genes (7): IKBKB RHOB ALCAM OGT SNAI2 PLLP EMILIN2
Column: mmc1.docx-1-Gene_Name

Paper: PMC12414393
